Paper: PMC11937962
Gene lists read by software from the paper's tables and supplementary files (Rummagene). Names were converted to human gene symbols, whatever the organism studied; row order is not kept.

Column: im4c00084_si_001.pdf-4-S23
Genes (9): FAU, HTR1E, RPS23, RPS24, RPS25, RPS26, RPS27, RPS28, RPS29
